Paper: PMC12059068
Gene lists read by software from the paper's tables and supplementary files (Rummagene). Names were converted to human gene symbols, whatever the organism studied; row order is not kept.

Column: 41598_2025_703_MOESM1_ESM.docx-0-Gene_symbol
Genes (12): ATG12, CASP4, DNAJB1, EDEM1, HIF1A, HSPB8, ITGB1, ITGB4, MAP1LC3B, NPC1, SESN2, WIPI1

Column: 41598_2025_703_MOESM1_ESM.docx-1-Gene_symbol
Genes (10): ATG2A, BIRC5, CCL2, LAMP1, MTMR14, NFKB1, PARP1, RB1CC1, TP63, TP73
